Paper: PMC7527779
Gene lists read by software from the paper's tables and supplementary files (Rummagene). Names were converted to human gene symbols, whatever the organism studied; row order is not kept.

Column: mmc2.xlsx-Cluster_markers-Unnamed_0
Caption: of four human subjects who had undergone neocortical resection (Mancuso et al., 2019). See **Table S1**  Table S1. Patient Metadata, Results of Comparisons between Single Nuclei and Single Cells, and Publicly Available Data Used in This Study, Related to Figures 1 and 2 and STAR Methods
Genes (1364): ABCA9 ABCE1 ABHD14A ABL2 ACER3 ACOT7 ACSL1 ACSL4 ACSS1 ACTB ACTG1 ACTR3 ADAM17 ADAM9 ADAMTS17 ADAP2 ADGRA3 ADGRG1 ADGRG6 ADGRL1 ADISSP ADRB2 AFF3 AFF4 AFTPH AHNAK AHR AIF1 AKAP13 AKAP17A AKR1B1 ALOX5AP AMBRA1 AMPD3 ANK1 ANKH ANKRD36C ANO6 ANTXR2 ANXA1 AOAH AP1S2 AP2A2 AP2M1 AP2S1 APLP1 APOC1 APOE APOO APP APRT ARF1 ARF4 ARFGEF3 ARGLU1 ARHGAP10 ARHGAP17 ARHGAP18 ARHGAP25 ARHGAP31 ARHGDIB ARHGEF10L ARHGEF25 ARHGEF6 ARHGEF7 ARID5B ARIH1 ARK2N ARL5A ARL5C ARL6IP5 ARMC9 ARPP19 ARPP21 ASAP1 ASPA ATF3 ATG7 ATM ATP13A3 ATP1A1 ATP1B1 ATP2B1 ATP2B2 ATP5F1A ATP5F1B ATP5F1E ATP5MC2 ATP5MG ATP5MJ ATP5MK ATP5PF ATP6AP2 ATP6V0A1 ATP6V0B ATP6V0E1 ATP9A B2M B3GNT5 B4GALNT1 B4GALT1 B4GAT1 BAIAP2L1 BAP1 BATF2 BAZ1A BCAP31 BCAR3 BCAS2 BCL2 BCL2A1 BCL2L1 BCL6 BDP1 BEX1 BEX2 BEX3 BEX4 BHLHE41 BID BIN2 BIN3 BIRC3 BLNK BNIP3 BOD1 BRINP1 BRK1 BSG BSN BTBD19 BTBD8 BTF3 BTG1 BTG2 BTG3 C11orf87 C12orf75 C19orf53 C1D C1GALT1 C1QA C1QB C1QTNF4 C1orf122 C1orf162 C3 C3AR1 C5AR1 C6orf62 CACNB4 CALM1 CALM3 CALY CAMK2A CAMK2B CAMK2N1 CAMK4 CAMKV CAMSAP2 CAPZA1 CARM1 CARMIL1 CASP8 CBFB CBLN2 CBR4 CCDC141 CCDC170 CCDC200 CCHCR1 CCK CCL2 CCL3 CCL3L1 CCL4 CCL4L2 CCL8 CCNG2 CCNH CCNI CCNL1 CD14 CD163 CD163L1 CD164 CD2 CD276 CD28 CD302 CD36 CD46 CD58 CD69 CD74 CD81 CD83 CD86 CDC42BPA CDC50A CDH13 CDH2 CDK5R1 CDKN1A CDKN2D CEBPB CEBPD CELF4 CEMIP2 CENPP CEP170 CEP350 CEP57L1 CERT1 CFAP221 CFAP70 CFL1 CH25H CHAF1B CHCHD3 CHGB CHL1 CHN1 CHSY1 CIAO2A CILK1 CKB CLEC4E CLEC7A CLIC1 CLIP3 CLSTN3 CLTB CLU CMTM6 CNPY3 COA3 COBLL1 COG3 COLEC12 COMMD6 COPA COPS9 COQ4 COX4I1 COX5A COX7C COXFA4 CPE CPEB2 CPLX2 CPM CPNE6 CPNE8 CR1 CREB5 CREM CRK CRMP1 CRY1 CSF1R CSGALNACT1 CSMD1 CSNK1A1 CSNK1E CST3 CSTB CTDSPL CTSB CTTNBP2 CTTNBP2NL CWF19L2 CXCL16 CXCL2 CXCL8 CYBA CYFIP1 CYFIP2 DAB2 DAPK1 DBI DCAF17 DCAF6 DCAF8 DCUN1D2 DDIT3 DDT DDX21 DDX24 DDX39A DDX3X DDX46 DDX50 DENND1A DENND1B DENND4C DGKI DHFR DHRS9 DHRSX DHX29 DHX35 DIRAS3 DKK3 DMAP1 DNAAF9 DNAJC15 DNAJC6 DNER DOC2A DPP10 DPYD DPYSL2 DRAM1 DUSP1 DUSP3 DYNC1I2 DYNLL1 EBNA1BP2 EDA EDF1 EEF1A1 EEF1B2 EEF1D EEF2 EEIG2 EFCAB3 EGFL7 EGFR EGR1 EGR2 EGR3 EHBP1L1 EHD4 EIF1 EIF1B EIF2B3 EIF2B5 EIF2S1 EIF3F EIF3K EIF4A2 EIF4E EIF4G1 EIF5 ELF1 ELL2 ELMOD1 ELOVL5 EMILIN2 EML4 EMP1 ENC1 ENO2 ENOX1 ENPP1 ENSA EPB41L3 EPHA4 EPS15 ERICH3 ESR1 ETF1 ETV6 EVI2B EYA2 F13A1 FAAP100 FABP7 FAIM2 FAM107A FAM13A FAM13B FAM149A FAM171B FAM177B FAM20A FAM53C FARP1 FAU FBN2 FBXL3 FBXO11 FBXW11 FCAR FCER1G FCGR1A FCGR2A FCGR2B FCGR3A FCGRT FCHO2 FDX1 FGD4 FGF13 FHOD1 FIGN FKBP5 FMN1 FMNL1 FNBP1 FOLR2 FOS FOSB FOSL2 FOXP1 FPR1 FPR3 FRK FRMD4B FTH1 FTL FXYD5 FYB1 GABARAPL1 GABBR1 GABBR2 GABRB2 GAD1 GADD45B GALNT17 GAPDH GAS2L3 GAS7 GATM GBP2 GDI1 GDPGP1 GFER GGA1 GGACT GGCX GHITM GIMAP2 GIMAP4 GK GLRX GMFG GNA13 GNAI2 GNAI3 GNAO1 GNAS GNAZ GNG3 GOLGB1 GPC1 GPHRB GPM6A GPN2 GPN3 GPR183 GPR22 GPRIN3 GPSM3 GPX1 GPX4 GRIA2 GRIK2 GRIK4 GRIN1 GRIN2B GRK2 GSPT1 GSTCD GSTP1 GTF2B GTF2F1 GUCY1A2 GXYLT2 H2BC18 H3-3B H4C3 HAVCR2 HBEGF HCLS1 HCST HGS HHEX HIF1A HIVEP1 HIVEP3 HLA-A HLA-B HLA-C HLA-DMA HLA-DPA1 HLA-DPB1 HLA-DQA1 HLA-DQB1 HLA-DRA HLA-DRB1 HLA-DRB5 HLA-E HLF HNRNPC HNRNPDL HNRNPH2 HOMER1 HOPX HPCAL1 HPGDS HPS3 HRH1 HS2ST1 HS3ST2 HSP90AA1 HSP90AB1 HSP90B1 HSPA8 HSPH1 HTR7 ID2 IDS IER2 IER3 IFI16 IFI27L2 IFI44L IFITM2 IFNGR1 IFNGR2 IFRD1 IGF1 IGFBP5 IGFBP7 IGSF6 IKZF3 IL12RB2 IL15 IL17RA IL1A IL1B IL1RAP IL3RA IL4I1 IL6R IL6ST INHBA INO80D INPP5D INTS6 IPCEF1 IQGAP1 IQGAP2 IRAG2 IRAK2 IRF2BP2 IRF2BPL IRF5 ISG20 ITGA4 ITGAV ITGAX ITGB2 ITM2B ITPRIPL2 ITSN1 IVNS1ABP JDP2 JPT1 JTB JUNB KBTBD12 KCNAB1 KCNAB2 KCNB1 KCNIP1 KCNK1 KCNMB1 KCTD12 KCTD21 KCTD7 KCTD8 KDM6B KHDRBS2 KIF16B KIF21A KIF3A KLF6 KLHL13 KLHL15 KLHL5 KLHL6 KTN1 KYNU L1CAM LAIR1 LAMTOR4 LAPTM4A LAPTM5 LCLAT1 LCP1 LCP2 LETMD1 LGALS3 LGALS3BP LGI4 LGMN LILRB1 LILRB3 LIMD1 LIMS1 LINGO1 LIPA LITAF LMO3 LMTK2 LONRF1 LPAR6 LPCAT2 LUC7L2 LUC7L3 LY6H LY86 LYN LYVE1 MACROD2 MAF MAF1 MAFB MAGT1 MAL2 MALT1 MAMDC2 MAN1A1 MAP1A MAP1B MAP1LC3A MAP2 MAP2K3 MAP3K5 MAP4K3 MAP9 MAPKAPK2 MAPRE2 MARCKS MARCO MAST1 MAZ MB21D2 MBOAT1 MBP MCF2L2 MCL1 MCTP1 MDFIC MDH1 ME1 MECOM MEF2C MEF2D MERTK METTL27 MFHAS1 MFSD1 MGAT1 MGAT5 MIDN MINK1 MIOS MIS18BP1 MITF MLF2 MLLT11 MMRN1 MNDA MORF4L1 MORF4L2 MPHOSPH10 MPP1 MPPED2 MPZL1 MRAS MRC1 MRPL24 MRPL33 MRPL34 MRPL41 MRPL42 MS4A4A MS4A4E MS4A6A MSL3 MSN MSR1 MT-ATP6 MT-ATP8 MT-CO1 MT-CO2 MT-CO3 MT-CYB MT-ND1 MT-ND2 MT-ND3 MT-ND4 MT-ND4L MT-ND5 MTCL2 MTDH MTSS1 MUC6 MX2 MYL12B MYO10 MYO1D MYO1E MYO5A MYO9B MZT2B NAB2 NACA NACA2 NAF1 NAMPT NAV2 NBEAL1 NBN NBPF19 NCDN NCEH1 NCOA4 NCOR2 NDRG4 NDUFA1 NDUFA12 NDUFA5 NDUFB11 NDUFB2 NDUFB4 NDUFB7 NECAB1 NECAB2 NECTIN2 NEDD9 NEFL NEFM NETO2 NEURL1 NFAT5 NFKB1 NFKBIA NFKBID NFKBIZ NFYA NHSL2 NIBAN1 NINJ1 NKG7 NLGN4X NLGN4Y NLRP3 NMNAT1 NOL7 NOP58 NPAT NPC2 NPIPB11 NPL NPTXR NR4A1 NR4A2 NR4A3 NRGN NRN1 NRP1 NSF NSG2 NT5DC3 NTRK2 NUBP2 NUCKS1 NUP98 NUPR1 OLFM1 OLFM2 OLR1 OOEP OPRM1 ORMDL1 OSM OST4 OTUD1 P2RY12 P2RY13 P2RY14 P2RY8 P3H2 P4HTM PABPC1 PABPC4 PACSIN1 PADI2 PAFAH1B1 PAK3 PANX1 PAPSS2 PAQR8 PARVB PCDH17 PCDHGA12 PCED1A PCNX2 PCSK1N PCSK2 PDE10A PDE12 PDE1B PDGFB PDGFC PDLIM5 PDP1 PDPN PEAK1 PEBP1 PEG10 PER1 PEX2 PFDN5 PFN1 PGAM1 PGBD5 PGM2 PGM2L1 PGRMC1 PHF3 PHYHIP PHYHIPL PID1 PIH1D1 PIK3AP1 PIN1 PITPNA PKM PLA2G4A PLAT PLAUR PLCB1 PLCB2 PLCB4 PLCG2 PLCL1 PLD1 PLD3 PLD4 PLEKHA6 PLEKHA7 PLEKHH3 PLK2 PLK3 PLSCR1 PLXNA2 PLXND1 PMP22 PMS1 PNISR PNMA2 PNN PNRC1 POLR2I PPA1 PPARD PPDPF PPFIA2 PPIA PPP1R10 PPP1R9B PRDX5 PRKCB PRKCH PRLR PRNP PRP4K PRPF38B PRRC2C PRXL2A PSAP PSMB5 PSME4 PTAFR PTEN PTGIS PTGS2 PTMA PTMS PTPN1 PTPN2 PTPRD PTPRF PTPRN PTPRR PTTG1IP PURA PURG PYCARD QTMAN RAB1A RAB20 RAB31 RAB40B RAB6B RAB7B RABL6 RACK1 RAD50 RAE1 RALY RANBP17 RANBP2 RANBP9 RAP1A RASA3 RASD1 RASGEF1B RASGRF1 RASGRP3 RB1CC1 RBFOX2 RBM17 RBM47 RBPJ RCOR1 RCSD1 REEP1 REL RELB RELN RETREG2 REX1BD REXO1 RFT1 RGL1 RGS1 RGS10 RGS16 RHBDD2 RHEB RHOB RHOBTB1 RHOBTB3 RILPL2 RIN2 RLF RNASE1 RND3 RNF150 RNF187 RNF217 RPL10 RPL10A RPL11 RPL12 RPL13 RPL13A RPL14 RPL15 RPL18 RPL18A RPL19 RPL21 RPL22 RPL22L1 RPL23 RPL23A RPL24 RPL27 RPL27A RPL28 RPL29 RPL3 RPL30 RPL31 RPL32 RPL34 RPL35 RPL35A RPL36 RPL36AL RPL37 RPL37A RPL38 RPL39 RPL4 RPL41 RPL5 RPL6 RPL7 RPL7A RPL8 RPLP0 RPLP1 RPLP2 RPS11 RPS12 RPS13 RPS14 RPS15 RPS15A RPS16 RPS17 RPS18 RPS19 RPS2 RPS20 RPS21 RPS23 RPS24 RPS25 RPS26 RPS27 RPS27A RPS28 RPS29 RPS3 RPS3A RPS4X RPS5 RPS6 RPS7 RPS8 RPS9 RPSA RRP15 RSL1D1 RSL24D1 RTCA RTL8C RTN1 RTN3 RTTN RUBCNL S100A1 S100A11 S100A4 SALL1 SAMD9 SAMM50 SAMSN1 SAT1 SAT2 SBF2 SCAND1 SCD5 SCG2 SCG3 SCG5 SCIN SCN2A SCN3B SCN9A SDCBP SDHA SEC61B SELENOP SELENOT SELENOW SELPLG SEMA4D SERF2 SERINC1 SERINC3 SERINC5 SERPINB9 SERPINE1 SERPINE2 SERPINI1 SERTAD2 SETSIP SEZ6L2 SF3B1 SFMBT2 SGIP1 SGK1 SGMS1 SGPP1 SH2B3 SH3BGRL3 SH3BP5 SH3PXD2A SH3RF1 SHKBP1 SIAH2 SIGLEC1 SIK3 SIN3B SIPA1L1 SKI SKIC2 SKIL SKP1 SLC11A1 SLC12A5 SLC12A6 SLC12A7 SLC15A2 SLC17A7 SLC18B1 SLC1A3 SLC22A17 SLC25A25 SLC25A3 SLC25A34 SLC25A36 SLC25A4 SLC25A6 SLC26A3 SLC29A3 SLC2A3 SLC30A10 SLC35E2B SLC35G2 SLC37A2 SLC38A6 SLC38A7 SLC38A9 SLC40A1 SLC43A2 SLC47A1 SLC4A10 SLC4A7 SLC9A9 SLC9B2 SLCO2B1 SLF1 SMCR8 SMDT1 SMIM24 SMIM35 SNAP25 SNCB SNN SNRPD2 SNTB2 SNX6 SNX8 SNX9 SOCS6 SON SOWAHA SOX2 SPAG9 SPARC SPARCL1 SPATS2L SPCS2 SPI1 SPIDR SPP1 SPRED1 SPRED2 SPRYD7 SPTAN1 SPTBN1 SPTLC2 SREK1 SRGN SRP14 SRP9 SRRM1 SRSF11 SSPN SSR2 ST13 ST3GAL1 ST3GAL6 ST8SIA3 STAB1 STAMBPL1 STARD13 STAT1 STAT3 STEAP1B STK38L STK4 STK40 STMN1 STMN2 STT3B STX11 STX1A STXBP1 SV2A SYAP1 SYN1 SYN2 SYNGR3 SYNJ1 SYP SYPL1 SYT1 SYT11 SYT4 SYT7 SYTL3 TAF6L TAL1 TAMALIN TASL TASOR TBC1D4 TBPL1 TERF2IP TEX14 TFRC TGFB1 TGFBI TGFBR1 THBD THBS3 THRB THUMPD1 THY1 TIAM1 TIMM13 TIMM17A TIPE3 TLE3 TLE5 TLR7 TM7SF2 TMA16 TMA7 TMEM106B TMEM130 TMEM132A TMEM132B TMEM196 TMEM218 TMEM267 TMEM52B TMEM54 TMEM59 TMOD1 TMSB10 TMSB4X TMT1A TNF TNFAIP2 TNFRSF10B TNFRSF12A TNFRSF1B TNFRSF21 TNFSF18 TOGARAM1 TOM1 TOMM7 TPGS2 TPI1 TPM1 TPM3 TPM4 TPT1 TRA2B TRAF3IP3 TRANK1 TRAP1 TREM2 TRIB1 TRIM9 TRMT112 TRMT9B TRPS1 TSC22D1 TSC22D2 TSHZ3 TSN TSPAN17 TSPAN7 TSPYL1 TSPYL4 TTC27 TTYH3 TUBA1B TUBB2A TUBB4A TUBB4B TUBGCP3 TUT7 TWF1 TXK TXNIP TXNRD1 TXNRD2 TYMP TYROBP UBA52 UBAC2 UBAP1 UBASH3B UBB UBC UBE2J1 UBL5 UBN2 UBXN1 UCHL1 UNC80 UPF1 UQCR10 UQCRB USP14 USP31 USP39 USP4 USP53 USP9X USP9Y UST UTP23 UTY VAMP3 VAMP8 VASH1 VASP VAV3 VGF VMP1 VPS13C VPS37B VSIR VSNL1 VSTM2A VTI1B WIF1 WLS WWP1 XAF1 XPO5 XTBD1 YES1 YJEFN3 YPEL3 YTHDC1 YTHDF3 YWHAB YWHAZ ZBTB16 ZBTB18 ZBTB46 ZBTB7A ZDBF2 ZEB2 ZFC3H1 ZFHX2 ZFP36 ZFP36L1 ZFP36L2 ZFY ZMAT4 ZMYM2 ZMYM4 ZNF134 ZNF267 ZNF277 ZNF300 ZNF331 ZNF789 ZNF804B ZNF90 ZNG1B ZNG1E ZNHIT1 ZSWIM6 ZWILCH

Column: mmc2.xlsx-Cluster_markers-gene
Genes (1397): ABCA9 ABCE1 ABHD14A ABL2 ACER3 ACOT7 ACSL1 ACSL4 ACSS1 ACTB ACTG1 ACTR3 ADAM17 ADAM9 ADAMTS17 ADAP2 ADGRA3 ADGRG1 ADGRG6 ADGRL1 ADISSP ADRB2 AFF3 AFF4 AFTPH AHNAK AHR AIF1 AKAP13 AKAP17A AKR1B1 ALOX5AP AMBRA1 AMPD3 ANK1 ANKH ANKRD36C ANO6 ANTXR2 ANXA1 ANXA2 AOAH AP1S2 AP2A2 AP2M1 AP2S1 APLP1 APOC1 APOE APOO APP APRT ARF1 ARF4 ARFGEF3 ARGLU1 ARHGAP10 ARHGAP17 ARHGAP18 ARHGAP25 ARHGAP31 ARHGDIB ARHGEF10L ARHGEF25 ARHGEF6 ARHGEF7 ARID5B ARIH1 ARK2N ARL5A ARL5C ARL6IP5 ARMC9 ARPP19 ARPP21 ASAH1 ASAP1 ASPA ATF3 ATG7 ATM ATP13A3 ATP1A1 ATP1B1 ATP2B1 ATP2B2 ATP5F1A ATP5F1B ATP5F1E ATP5MC2 ATP5MG ATP5MJ ATP5MK ATP5PF ATP6AP2 ATP6V0A1 ATP6V0B ATP6V0E1 ATP9A B2M B3GNT5 B4GALNT1 B4GALT1 B4GAT1 BAIAP2L1 BAP1 BATF2 BAZ1A BCAP31 BCAR3 BCAS2 BCL2 BCL2A1 BCL2L1 BCL6 BDP1 BEX1 BEX2 BEX3 BEX4 BHLHE41 BID BIN2 BIN3 BIRC3 BLNK BNIP3 BOD1 BRINP1 BRK1 BSG BSN BTBD19 BTBD8 BTF3 BTG1 BTG2 BTG3 C11orf87 C12orf75 C19orf53 C1D C1GALT1 C1QA C1QB C1QTNF4 C1orf122 C1orf162 C3 C3AR1 C5AR1 C6orf62 CACNB4 CALM1 CALM3 CALY CAMK2A CAMK2B CAMK2N1 CAMK4 CAMKV CAMSAP2 CAPG CAPZA1 CARM1 CARMIL1 CASP8 CBFB CBLN2 CBR4 CCDC141 CCDC170 CCDC200 CCHCR1 CCK CCL2 CCL3 CCL3L1 CCL4 CCL4L2 CCL8 CCNG2 CCNH CCNI CCNL1 CD14 CD163 CD163L1 CD164 CD2 CD276 CD28 CD302 CD36 CD46 CD58 CD63 CD69 CD74 CD81 CD83 CD86 CD9 CDC42BPA CDC50A CDH13 CDH2 CDK5R1 CDKN1A CDKN2D CEBPB CEBPD CELF4 CEMIP2 CENPP CEP170 CEP350 CEP57L1 CERT1 CFAP221 CFAP70 CFD CFL1 CH25H CHAF1B CHCHD3 CHGB CHL1 CHN1 CHN2 CHSY1 CIAO2A CILK1 CKB CLEC4E CLEC7A CLIC1 CLIP3 CLSTN3 CLTB CLU CMTM6 CNPY3 COA3 COBLL1 COG3 COLEC12 COMMD6 COPA COPS9 COQ4 COX4I1 COX5A COX7C COXFA4 CPE CPEB2 CPLX2 CPM CPNE6 CPNE8 CR1 CREB5 CREM CRK CRMP1 CRY1 CSF1R CSGALNACT1 CSMD1 CSNK1A1 CSNK1E CST3 CSTB CTDSPL CTSB CTTNBP2 CTTNBP2NL CWF19L2 CX3CR1 CXCL16 CXCL2 CXCL8 CXCR4 CYBA CYFIP1 CYFIP2 DAB2 DAPK1 DBI DCAF17 DCAF6 DCAF8 DCUN1D2 DDIT3 DDT DDX21 DDX24 DDX39A DDX3X DDX46 DDX50 DENND1A DENND1B DENND4C DGKI DHFR DHRS9 DHRSX DHX29 DHX35 DIRAS3 DKK3 DMAP1 DNAAF9 DNAJC15 DNAJC6 DNER DOC2A DPP10 DPYD DPYSL2 DRAM1 DUSP1 DUSP3 DYNC1I2 DYNLL1 EBNA1BP2 EDA EDF1 EEF1A1 EEF1B2 EEF1D EEF2 EEIG2 EFCAB3 EGFL7 EGFR EGR1 EGR2 EGR3 EHBP1L1 EHD4 EIF1 EIF1B EIF2B3 EIF2B5 EIF2S1 EIF3F EIF3K EIF4A2 EIF4E EIF4G1 EIF5 ELF1 ELL2 ELMOD1 ELOVL5 EMILIN2 EML4 EMP1 ENC1 ENO2 ENOX1 ENPP1 ENSA EPB41L3 EPHA4 EPS15 ERICH3 ESR1 ESRRG ETF1 ETV6 EVI2B EYA2 F13A1 FAAP100 FABP7 FAIM2 FAM107A FAM13A FAM13B FAM149A FAM171B FAM177B FAM20A FAM53C FARP1 FAU FBN2 FBXL3 FBXO11 FBXW11 FCAR FCER1G FCGR1A FCGR2A FCGR2B FCGR3A FCGRT FCHO2 FDX1 FGD4 FGF13 FHOD1 FIGN FKBP5 FMN1 FMNL1 FNBP1 FOLR2 FOS FOSB FOSL2 FOXP1 FPR1 FPR3 FRK FRMD4B FTH1 FTL FXYD5 FYB1 GABARAPL1 GABBR1 GABBR2 GABRB2 GAD1 GADD45B GALNT17 GAPDH GAS2L3 GAS7 GATM GBP2 GDI1 GDPGP1 GFER GGA1 GGACT GGCX GHITM GIMAP2 GIMAP4 GK GLRX GMFG GNA13 GNAI2 GNAI3 GNAO1 GNAS GNAZ GNG3 GOLGB1 GPC1 GPHRB GPM6A GPN2 GPN3 GPNMB GPR183 GPR22 GPRIN3 GPSM3 GPX1 GPX4 GRIA2 GRID2 GRIK2 GRIK4 GRIN1 GRIN2B GRK2 GSPT1 GSTCD GSTP1 GTF2B GTF2F1 GUCY1A2 GXYLT2 GYPC H2BC18 H3-3B H4C3 HAVCR2 HBEGF HCLS1 HCST HGS HHEX HIF1A HIVEP1 HIVEP3 HLA-A HLA-B HLA-C HLA-DMA HLA-DPA1 HLA-DPB1 HLA-DQA1 HLA-DQB1 HLA-DRA HLA-DRB1 HLA-DRB5 HLA-E HLF HNRNPC HNRNPDL HNRNPH2 HOMER1 HOPX HPCAL1 HPGDS HPS3 HRH1 HS2ST1 HS3ST2 HS3ST4 HSP90AA1 HSP90AB1 HSP90B1 HSPA1A HSPA8 HSPH1 HTR7 ID2 IDS IER2 IER3 IFI16 IFI27L2 IFI44L IFITM2 IFNGR1 IFNGR2 IFRD1 IGF1 IGFBP5 IGFBP7 IGSF21 IGSF6 IKZF3 IL12RB2 IL15 IL17RA IL1A IL1B IL1RAP IL3RA IL4I1 IL6R IL6ST INHBA INO80D INPP5D INTS6 IPCEF1 IQGAP1 IQGAP2 IRAG2 IRAK2 IRF2BP2 IRF2BPL IRF5 ISG20 ITGA4 ITGAV ITGAX ITGB2 ITM2B ITPRIPL2 ITSN1 IVNS1ABP JDP2 JPT1 JTB JUNB KBTBD12 KCNAB1 KCNAB2 KCNB1 KCNIP1 KCNK1 KCNMB1 KCTD12 KCTD21 KCTD7 KCTD8 KDM6B KHDRBS2 KIF16B KIF21A KIF3A KLF4 KLF6 KLHL13 KLHL15 KLHL5 KLHL6 KTN1 KYNU L1CAM LAIR1 LAMTOR4 LAPTM4A LAPTM5 LCLAT1 LCP1 LCP2 LETMD1 LGALS1 LGALS3 LGALS3BP LGI4 LGMN LILRB1 LILRB3 LIMD1 LIMS1 LINGO1 LIPA LITAF LMO3 LMTK2 LONRF1 LPAR6 LPCAT2 LPL LUC7L2 LUC7L3 LY6H LY86 LYN LYVE1 MACROD2 MAF MAFB MAGT1 MAL2 MALT1 MAMDC2 MAN1A1 MAP1A MAP1B MAP1LC3A MAP2 MAP2K3 MAP3K5 MAP4K3 MAP9 MAPKAPK2 MAPRE2 MARCKS MARCO MAST1 MAZ MB21D2 MBOAT1 MBP MCF2L2 MCL1 MCTP1 MDFIC MDH1 ME1 MECOM MEF2C MEF2D MERTK METTL27 MFHAS1 MFSD1 MGAT1 MGAT5 MIDN MINK1 MIOS MIS18BP1 MITF MLF2 MLLT11 MMRN1 MNDA MORF4L1 MORF4L2 MPHOSPH10 MPP1 MPPED2 MPZL1 MRAS MRC1 MRPL24 MRPL33 MRPL34 MRPL41 MRPL42 MS4A4A MS4A4E MS4A6A MSL3 MSN MSR1 MT-ATP6 MT-ATP8 MT-CO1 MT-CO2 MT-CO3 MT-CYB MT-ND1 MT-ND2 MT-ND3 MT-ND4 MT-ND4L MT-ND5 MTCL2 MTDH MTSS1 MUC6 MX2 MYL12B MYO10 MYO1D MYO1E MYO5A MYO9B MZT2B NAB2 NACA NACA2 NAF1 NAMPT NAV2 NBEAL1 NBN NBPF19 NCDN NCEH1 NCOA4 NCOR2 NDRG4 NDUFA1 NDUFA12 NDUFA5 NDUFB11 NDUFB2 NDUFB4 NDUFB7 NECAB1 NECAB2 NECTIN2 NEDD9 NEFL NEFM NETO2 NEURL1 NFAT5 NFKB1 NFKBIA NFKBID NFKBIZ NFYA NHSL2 NIBAN1 NINJ1 NKG7 NLGN4X NLGN4Y NLRP3 NMNAT1 NOL7 NOP58 NPAT NPC2 NPIPB11 NPL NPTXR NR4A1 NR4A2 NR4A3 NRGN NRN1 NRP1 NSF NSG2 NT5DC3 NTRK2 NUBP2 NUCKS1 NUP98 NUPR1 OLFM1 OLFM2 OLR1 OOEP OPRM1 ORMDL1 OSM OST4 OTUD1 OXR1 P2RY12 P2RY13 P2RY14 P2RY8 P3H2 P4HTM PABPC1 PABPC4 PACSIN1 PADI2 PAFAH1B1 PAK3 PANX1 PAPSS2 PAQR8 PARVB PCDH17 PCED1A PCNX2 PCSK1N PCSK2 PDE10A PDE12 PDE1B PDGFB PDGFC PDK4 PDLIM5 PDP1 PDPN PEAK1 PEBP1 PEG10 PER1 PEX2 PFDN5 PFN1 PGAM1 PGBD5 PGM2 PGM2L1 PGRMC1 PHF3 PHYHIP PHYHIPL PID1 PIH1D1 PIK3AP1 PIN1 PITPNA PKM PLA2G4A PLA2G7 PLAT PLAUR PLCB1 PLCB2 PLCB4 PLCG2 PLCL1 PLD1 PLD3 PLD4 PLEKHA6 PLEKHA7 PLEKHH3 PLIN2 PLK2 PLK3 PLP1 PLSCR1 PLXNA2 PLXND1 PMP22 PMS1 PNISR PNMA2 PNN PNRC1 POLR2I PPA1 PPARD PPDPF PPFIA2 PPIA PPM1G PPP1R10 PPP1R9B PRDX5 PRKCB PRKCH PRLR PRNP PRP4K PRPF38B PRRC2C PRXL2A PSAP PSMB5 PSME4 PTAFR PTEN PTGDS PTGIS PTGS2 PTMA PTMS PTPN1 PTPN2 PTPRD PTPRF PTPRG PTPRN PTPRR PTTG1IP PURA PURG PYCARD QTMAN RAB1A RAB20 RAB31 RAB40B RAB6B RAB7B RABL6 RACK1 RAD50 RAE1 RALY RANBP17 RANBP2 RANBP9 RAP1A RASA3 RASD1 RASGEF1B RASGRF1 RASGRP3 RB1CC1 RBFOX2 RBM17 RBM47 RBMS3 RBPJ RCOR1 RCSD1 REEP1 REL RELB RELN RETREG2 REX1BD REXO1 RFT1 RGCC RGL1 RGS1 RGS10 RGS16 RHBDD2 RHEB RHOB RHOBTB1 RHOBTB3 RILPL2 RIN2 RLF RNASE1 RND3 RNF150 RNF187 RNF217 RPL10 RPL10A RPL11 RPL12 RPL13 RPL13A RPL14 RPL15 RPL18 RPL18A RPL19 RPL21 RPL22 RPL22L1 RPL23 RPL23A RPL24 RPL27 RPL27A RPL28 RPL29 RPL3 RPL30 RPL31 RPL32 RPL34 RPL35 RPL35A RPL36 RPL36AL RPL37 RPL37A RPL38 RPL39 RPL4 RPL41 RPL5 RPL6 RPL7 RPL7A RPL8 RPLP0 RPLP1 RPLP2 RPS11 RPS12 RPS13 RPS14 RPS15 RPS15A RPS16 RPS17 RPS18 RPS19 RPS2 RPS20 RPS21 RPS23 RPS24 RPS25 RPS26 RPS27 RPS27A RPS28 RPS29 RPS3 RPS3A RPS4X RPS5 RPS6 RPS7 RPS8 RPS9 RPSA RRP15 RSL1D1 RSL24D1 RTCA RTL8C RTN1 RTN3 RTTN RUBCNL S100A1 S100A11 S100A4 SALL1 SAMD9 SAMM50 SAMSN1 SAT1 SAT2 SBF2 SCAND1 SCD5 SCG2 SCG3 SCG5 SCIN SCN2A SCN3B SCN9A SDCBP SDHA SDK1 SEC61B SELENOP SELENOT SELENOW SELPLG SEMA4D SERF2 SERINC1 SERINC3 SERINC5 SERPINB9 SERPINE1 SERPINE2 SERPINI1 SERTAD2 SETSIP SEZ6L2 SF3B1 SFMBT2 SGIP1 SGK1 SGMS1 SGPP1 SH2B3 SH3BGRL3 SH3BP5 SH3PXD2A SH3RF1 SHKBP1 SIAH2 SIGLEC1 SIK3 SIN3B SIPA1L1 SKI SKIC2 SKIL SKP1 SLC11A1 SLC12A5 SLC12A6 SLC12A7 SLC15A2 SLC17A7 SLC18B1 SLC1A3 SLC22A17 SLC25A25 SLC25A3 SLC25A34 SLC25A36 SLC25A4 SLC25A6 SLC26A3 SLC29A3 SLC2A3 SLC30A10 SLC35E2B SLC35G2 SLC37A2 SLC38A6 SLC38A7 SLC38A9 SLC40A1 SLC43A2 SLC47A1 SLC4A10 SLC4A7 SLC9A9 SLC9B2 SLCO2B1 SLF1 SMCR8 SMDT1 SMIM24 SMIM35 SNAP25 SNCB SNN SNRPD2 SNTB2 SNX6 SNX8 SNX9 SOCS6 SON SOWAHA SOX2 SPAG9 SPARC SPARCL1 SPATS2L SPCS2 SPI1 SPIDR SPP1 SPRED1 SPRED2 SPRYD7 SPTAN1 SPTBN1 SPTLC2 SREK1 SRGN SRP14 SRP9 SRRM1 SRSF11 SSPN SSR2 ST13 ST3GAL1 ST3GAL6 ST6GAL1 ST6GALNAC3 ST8SIA3 STAB1 STAMBPL1 STARD13 STAT1 STAT3 STEAP1B STK38L STK4 STK40 STMN1 STMN2 STT3B STX11 STX1A STXBP1 SV2A SYAP1 SYN1 SYN2 SYNDIG1 SYNGR3 SYNJ1 SYP SYPL1 SYT1 SYT11 SYT4 SYT7 SYTL3 TAF6L TAL1 TAMALIN TASL TASOR TBC1D3B TBC1D4 TBPL1 TERF2IP TEX14 TFRC TGFB1 TGFBI TGFBR1 THBD THBS3 THRB THUMPD1 THY1 TIAM1 TIMM13 TIMM17A TIPE3 TLE3 TLE5 TLR7 TM7SF2 TMA16 TMA7 TMEM106B TMEM130 TMEM132A TMEM132B TMEM163 TMEM196 TMEM218 TMEM267 TMEM52B TMEM54 TMEM59 TMOD1 TMSB10 TMSB4X TMT1A TNF TNFAIP2 TNFRSF10B TNFRSF12A TNFRSF1B TNFRSF21 TNFSF18 TOGARAM1 TOM1 TOMM7 TPGS2 TPI1 TPM1 TPM3 TPM4 TPT1 TRA2B TRAF3IP3 TRANK1 TRAP1 TREM2 TRIB1 TRIM9 TRMT112 TRMT9B TRPS1 TSC22D1 TSC22D2 TSHZ3 TSN TSPAN17 TSPAN7 TSPYL1 TSPYL4 TTC27 TTYH3 TUBA1B TUBB2A TUBB4A TUBB4B TUBGCP3 TUT7 TWF1 TXK TXNIP TXNRD1 TXNRD2 TYMP TYROBP UBA52 UBAC2 UBAP1 UBASH3B UBB UBC UBE2J1 UBL5 UBN2 UBXN1 UCHL1 UNC80 UPF1 UQCR10 UQCRB USP14 USP31 USP39 USP4 USP53 USP9X USP9Y UST UTP23 UTY VAMP3 VAMP8 VASH1 VASP VAV3 VGF VMP1 VPS13C VPS37B VSIR VSNL1 VSTM2A VTI1B WIF1 WLS WWP1 XAF1 XPO5 XTBD1 YES1 YJEFN3 YPEL3 YTHDC1 YTHDF3 YWHAB YWHAZ ZBTB16 ZBTB18 ZBTB46 ZBTB7A ZDBF2 ZEB2 ZFC3H1 ZFHX2 ZFP36 ZFP36L1 ZFP36L2 ZFY ZMAT4 ZMYM2 ZMYM4 ZNF134 ZNF267 ZNF277 ZNF300 ZNF331 ZNF789 ZNF804B ZNF90 ZNG1B ZNG1E ZNHIT1 ZSWIM6 ZWILCH
